Paper: PMC12353348 (part 3 of 3)
Source: Rummagene, which extracts columns of genes from supplementary tables. Genes are given as human symbols even where the study used another organism, and not in the table's order.

Column: NIHMS2060939-supplement-5.xlsx-S5a_Infant_vs_Non-Infant-BayesSpace_cluster_4_CA3_4
Genes (261): CAPNS1, NREP, FBLN5, APOL2, SNX10, MMP24, CACNG2, KLF7, SH3BGRL2, P2RY13, DOCK10, ATP6V1E1, TUT4, CBX7, FOXO6, MEST, SOX5, SVIP, CTNNBIP1, WIF1, P2RY11, HES4, LYRM1, SPX, SOX4, NCKIPSD, DYNLT1, CEP85L, SOWAHC, TFRC, SLCO1C1, PFKFB3, CD74, ROBO1, GDA, DDX24, CILK1, ATP1A1, TSPAN9, ELAVL3, QDPR, XPR1, DAG1, PADI2, OAS3, MFGE8, SOX11, CADM1, DCAF7, DIO2, BAMBI, AKR1C3, YPEL2, C1S, NLRP2, SH2D5, KCNIP4, FRAS1, CHRNA1, TUBB2B, MREG, DENND2A, FZD4, PANK3, MAPRE1, ASIC2, DCX, SMYD2, C17orf114, DUSP9, BCHE, USP28, LRRC8B, HES5, OPN3, PRKAR1B, AMOTL2, PLEKHB1, NAV3, JADE2, SELENOP, PAM, SALL3, HLF, PTN, TNFRSF19, CDHR3, LMBRD1, FRMD3, SDK1, LMO2, RGS10, GRM3, RGS16, ALDH2, ARL10, IDH1, FBLN2, JPH1, MPZL1, ERC1, TAGLN3, BHLHE41, LYN, MAF, BACH1, LRRC55, RNF182, CASP3, PLXDC2, RAP2C, SHD, DMTN, TAGLN2, PTPRM, PTGS1, AHCYL1, SNORC, KCNJ16, SARM1, MARCHF4, N4BP2, RGCC, COL11A1, SLC13A5, RAI14, DYRK2, HSPA12A, GSN, LRFN4, KBTBD11, CHRNA4, SEL1L3, DMRTA2, PLPPR2, NTSR2, GNG5, TLR4, NECTIN2, CCK, CTSH, FHL1, MARVELD1, S100A13, YBX1, MRTFB, DOC2A, GFAP, ATRNL1, DPYSL5, PTGDS, KCNG1, WNT7B, KCNJ9, MRAS, CSDC2, CSRP2, KIFC3, EDIL3, VILL, HSPB8, LRRC3B, MINK1, SPP1, KDR, CD53, APOC2, CYYR1, NID1, THRB, S100A1, FCHO2, KDM5B, ARL5B, FNDC3B, ENDOD1, FAM241A, FRMD4A, PRICKLE2, ETS2, MEIS2, PSKH1, SPIDR, DAP, KIF26B, NCKAP5, RUNX1T1, CDC37, APC, CSPG5, GREB1, PRR5, PLEKHG1, ITPKB, CAV2, BTBD17, ITGB2, SLC15A2, SLC16A1, LEF1, ZBTB8A, CD59, TMEM163, OTUB2, MPP7, MDFI, NAV1, FNBP1L, CACNG3, EPDR1, PTH2R, MEX3C, LIN7C, HHATL, FZD8, ADA2, KIF21B, PCDH18, ZNF365, CLIP4, GJC1, HAPLN1, CAMK2D, DAB1, VPS18, H2BC21, IRF2BP2, TSPAN4, ASCC2, NLGN3, ZIC2, IGFBP3, STEAP2, CXADR, FBXO2, FGFBP3, ANGPTL4, TMEM144, ZNF711, MAPK10, CXCL14, F2R, PLPPR1, PLEKHA2, SLC1A3, IL17RD, ADORA2B, STOM, LRATD2, NKIRAS2, NTS, ELOVL2, MBNL2, ITGAX, UST, MGAT4C, FN3KRP, PIP4K2A, FAM234B, TLCD1, LTBP1

Column: NIHMS2060939-supplement-5.xlsx-S5a_Infant_vs_Non-Infant-Unnamed_17
Genes (261): HES5, PTH2R, RGS10, HAPLN1, PFKFB3, GRM3, VILL, HLF, SALL3, MINK1, ENDOD1, PCDH18, CAMK2D, MAPK10, EPDR1, CD74, PRKAR1B, RNF182, TCEAL6, LRRC55, DUSP9, SOX4, TLR4, AHCYL1, GREB1, NREP, NAV3, PTPRM, TSPAN4, NCKIPSD, SHD, HHATL, MFGE8, MAF, LYN, KIF21B, SEL1L3, TUT4, NAV1, GJC1, TMEM163, NKIRAS2, CYYR1, PRR5, DOC2A, MMP24, LEF1, TUBB2B, TAGLN3, HSPA12A, CSDC2, MRTFB, SDK1, KCNIP4, LMO2, RGS16, SLC13A5, DMTN, PAM, BCHE, FBXO2, PLPPR2, KBTBD11, YBX1, DCX, SOWAHC, DYRK2, RGCC, CDC37, SH3BGRL2, KDR, NLRP2, PTGS1, DAG1, IGFBP3, NLGN3, SOX11, GNG5, PLPPR1, ROBO1, CAV2, CEP85L, ANGPTL4, VPS18, CSPG5, SH2D5, THRB, PTGDS, PRICKLE2, CTNNBIP1, MBNL2, XPR1, MREG, IRF2BP2, ARL10, STEAP2, AMOTL2, USP28, TMEM144, BHLHE41, ITGAX, BACH1, HSPB8, WNT7B, OPN3, ETS2, FRMD3, SLC16A1, STOM, CCK, SARM1, FAM241A, AKR1C3, APC, APOL2, FBLN5, FHL1, N4BP2, MPP7, CXCL14, CACNG2, S100A1, LYRM1, LRRC3B, LRATD2, TSPAN9, CADM1, PTN, ZNF711, RAI14, SOX5, DOCK10, MPZL1, ITPKB, H2BC21, DENND2A, KIF26B, ZBTB8A, CHRNA1, FAM234B, FZD8, DDX24, LTBP1, MAPRE1, EDIL3, DCAF7, RUNX1T1, CTSH, CLIP4, CBX7, NTSR2, HES4, ITGB2, PLEKHB1, YPEL2, CILK1, MARVELD1, MARCHF4, FRMD4A, PADI2, DIO2, KCNJ16, NID1, ATRNL1, TFRC, FZD4, PIP4K2A, FRAS1, APOC2, GFAP, FNBP1L, ELAVL3, WIF1, PLEKHA2, MEIS2, ARL5B, PLXDC2, P2RY11, ATP1A1, TAGLN2, IL17RD, MGAT4C, OAS3, GDA, CD53, RAP2C, FOXO6, CD59, KCNG1, ADA2, UST, LMBRD1, SELENOP, SLC15A2, ADORA2B, CAPNS1, CSRP2, TNFRSF19, MDFI, SNORC, KIFC3, SPIDR, P2RY13, DAP, DAB1, MEX3C, FCHO2, C1S, CHRNA4, FNDC3B, PSKH1, ASCC2, ZIC2, SPX, ATP6V1E1, FN3KRP, TLCD1, LRRC8B, ERC1, CDHR3, SNX10, GSN, BAMBI, S100A13, IDH1, NECTIN2, FGFBP3, QDPR, ZNF365, OTUB2, PANK3, CACNG3, FBLN2, MRAS, CASP3, CXADR, F2R, JPH1, MEST, DPYSL5, LRFN4, KLF7, SLC1A3, PLEKHG1, COL11A1, ALDH2, NTS, LIN7C, JADE2, SPP1, DMRTA2, BTBD17, ASIC2, DYNLT1, SMYD2, SVIP, ELOVL2, KDM5B, KCNJ9, NCKAP5, SLCO1C1

Column: NIHMS2060939-supplement-5.xlsx-S5a_Infant_vs_Non-Infant-BayesSpace_cluster_6_Subgranular_Zone; NIHMS2060939-supplement-5.xlsx-S5a_Infant_vs_Non-Infant-Unnamed_25
Genes (291): CSPG5, HS2ST1, HNRNPF, FER, ATP6V1E1, ANO8, EGFR, HES4, AK5, ASS1, STK32C, TMEM176B, CACNG4, HSPA1A, DYNC2I1, RGS16, EPDR1, CARMIL3, EDIL3, CCDC80, SOX12, KBTBD11, TMT1B, CXADR, MARCHF4, SUN2, CDC37, MYORG, MTCL2, NKX2-2, GNB4, DESI2, CCDC28B, CACNA1G, WLS, RASGRF2, SNED1, CSRP2, COL6A1, H2BC21, GLIS2, ASAP2, STOM, UCK1, GSN, S100A13, SOX4, SOX2, SOX11, TRAF4, FERMT2, TRIB1, MINK1, COL1A2, CTNND1, HMGN1, ANXA7, QDPR, ATAT1, KLF6, TSPAN12, CKS2, KCNJ16, ABHD3, SLC1A3, MAP2K1, OLIG2, TMX4, CLIP4, SERPINH1, SMURF2, GPRC5B, CEBPA, SELENOM, SLC6A11, CLMB, ATP1A1, CCDC6, ATP6V1C1, LIMA1, NEBL, LYN, TUBB2B, PSMC5, JAKMIP1, MAPRE1, PPIB, SEMA6A, SBK1, MEX3C, SLC7A2, PTGDS, SPRN, HES6, ENO1, FZD8, NR2F1, TPRG1L, PSAP, CAMKK1, EPHB2, MFGE8, MERTK, TP53I3, RPL39, MPZL1, RPH3A, SLC16A1, GKAP1, TP53INP2, KYAT3, SGCD, DIO2, PITHD1, RUNX1T1, XPR1, MCL1, POU2F1, NRARP, SPP1, NCDN, PTPRZ1, WIF1, ZNF483, ALDH2, OLIG1, OLFM2, FAM241A, LEF1, COTL1, KLK6, PTN, MRTFB, SVIP, RPLP0, CREG2, NID1, CAPNS1, RGS10, DMTN, KHNYN, TUG1, LRRC3B, PACSIN1, PXDN, DYRK2, BTBD17, STEAP2, MEST, ADAM22, SMC4, NLGN3, THBS4, LHX2, CAMK1D, VIM, MAOB, FRZB, GPR17, SALL3, DBI, ZEB1, BHLHE22, ARNT2, CBX7, MAST3, PNMA8A, PDLIM3, WBP2, TMEM117, YES1, H2AC6, MARCKS, ABCB1, NREP, EFR3A, ARK2C, SLC7A14, ARL4A, BHLHE41, CCK, NCKAP5L, SH2B2, MGST1, LTBP1, ZNF512B, PLEKHG1, ADORA2B, DCX, SULT4A1, GSTO1, RGCC, IRF2BP2, FRMD4A, LAMP5, SDK1, PDGFRA, MTFP1, PRPF38A, SMAD1, SNAP25, CHRNA4, CCDC92, BMERB1, SPRY1, KCNK1, HSPA12A, LYPD1, PTMS, FBXO2, LIMS2, ECI1, IQGAP1, NES, APOLD1, CFLAR, APC, CASP3, MRO, THOC3, ITGB2, SOWAHA, FOXO6, PRDX6, BCAN, ITIH5, DYNLT1, PTPRG, MTSS1, KLF7, RALGAPA2, GYG1, DSEL, FABP7, RRAS2, SLC13A5, DLL3, PLEKHA2, IDH1, GRIA4, YBX1, TSPYL2, NAV1, SETBP1, NAPB, AHCYL1, ZFHX2, SH3BGRL2, ARHGEF4, KIFC3, MARVELD1, DPYSL3, PLEKHB1, MAN1C1, MICAL2, COBL, FSTL1, EPHB3, RPS11, LRFN4, IGFBP4, LANCL1, DBNDD2, TMEM130, ST6GAL2, VPS37B, ANOS1, IFI27, DACH2, ELOVL2, GLS, DKK3, GNG12, SAT1, DPYSL5, KCNAB2, BMAL1, NCAN, SLCO1C1, DAP, NKIRAS2, RPS2, IGDCC4, HAPLN1, LMO2, RAB40B, ANXA11, SNCAIP, CYFIP2, KIF21B, S100A1

Column: NIHMS2060939-supplement-5.xlsx-S5a_Infant_vs_Non-Infant-BayesSpace_cluster_7_Granular_Cell_Layer
Genes (1513): NCKIPSD, RFX1, NTF3, SLC9A5, ADCY5, ADGRL2, ANKRD50, PTMA, MAPKAPK2, ZNF682, GDPD5, SKP1, FLT1, GID8, RTN4IP1, PANK1, GOLT1B, MAP7, TRIM24, PRMT6, RFX3, PPP1R13B, MDK, SESN3, GAL3ST1, ARHGAP33, NES, PTN, JADE2, NLK, PGD, MAL, ATG4A, POU2F2, FAM114A1, KLHL17, CYTH3, ST3GAL6, MFF, KLF6, ENDOD1, DGKD, EHMT1, MASP1, PGAP4, ASIC4, SGCE, MAOB, SLC26A11, COQ9, SELENOM, SOX5, SH3PXD2B, DACH2, PTGFRN, NOTCH3, LARP6, LNP1, TMEM176B, EMX2, MSC, HES5, HIGD1A, EPHB2, GLS, RRAS2, SLU7, SULT1C4, DNASE1, DPYSL5, FRMD4B, MT1X, SAMD14, HSPBP1, AAAS, PSMA1, KCNG2, LIPG, NNMT, ACSL3, CLIC4, MICAL2, SLC12A5, VAT1L, IFFO2, VSNL1, DGKE, PCNT, CCDC117, OSBPL9, PDE8B, TMEM176A, TXNDC9, TSPAN4, CHST10, ZSCAN31, PTPRD, OPALIN, PIERCE1, EXOSC2, TMEM169, DNAH9, USP21, CDYL2, FAM193B, BCL9L, YPEL2, KIFC3, NDUFA10, CRK, PITPNM3, LRRN3, TNFRSF10B, GPR62, CCN1, TMEM120A, CRIPT, VMP1, ADIRF, ZBTB2, NEUROD6, CC2D1A, MAPK10, SCN4B, SLC36A1, ARHGAP26, APEX1, LMCD1, MB21D2, FAM149A, ZNF337, DTX4, NPM2, GPATCH4, LRP5, CTNNBIP1, GPR155, DCHS1, MTFP1, NAV1, CEP89, BHLHE41, UBALD2, NAPG, BRINP2, AGPAT1, LYPD1, NDUFB10, RTCB, GAD1, TLE3, LNX1, IGDCC3, FRMPD3, FLRT1, RCSD1, ABLIM2, INTS7, RASGRP2, HES4, NKD1, SNAPC5, COPS7A, COMMD2, SPRY1, GLRB, SMIM43, ZNF365, FIGN, RIMS4, ALDH16A1, GPATCH2L, GAP43, TPD52, MYO10, IGSF1, MBP, PLIN2, CACNG3, SARM1, RASGRF1, HS1BP3, APOL2, CORO2B, MFGE8, BAIAP3, SEPTIN4, LYN, MRE11, SV2B, PHACTR4, MYO16, GAS1, SEMA6C, ERO1A, CBFB, CORO1B, UBA5, SH3RF1, DYRK2, STXBP1, SPART, ULK1, CCDC92, MKNK2, IGSF10, ADPGK, PEX5L, CTSB, SOX9, ITGB4, ZBTB34, PRKG1, FNDC5, PARVB, RHOBTB1, GPD2, SAMHD1, ISLR2, EPB41L4B, CRYL1, MLXIPL, PRPF39, ARMC10, CCM2, C11orf24, LRATD1, ERCC2, DNAJA3, NCALD, TMEM88, PITHD1, TRAF3, BSCL2, RIMKLB, CAT, NHLRC1, LMO2, DNAJC19, CTU1, TAGLN2, DAG1, TGOLN2, NPTN, CARMIL3, PTPRE, ST7, TCN2, RALGPS2, TMOD3, ADGRG2, DIPK1A, CORO2A, GMFG, FTH1, CHN1, SPINDOC, ZNF513, CLCC1, EEF1AKMT1, GBE1, MSX1, RARRES1, ZNF605, GPR153, CAB39, NKAIN1, IGFBP2, MPZL1, MRPS17, CABLES1, SFMBT1, MMD2, SEMA3B, SEMA6A, FGD4, ZNF727, SGF29, RUSC2, DPCD, FAM13A, KLHL3, MT1G, TNC, POMGNT2, CDKAL1, AGAP2, CELF5, BIVM, NEIL2, FHL2, MEX3B, PSD3, MMP17, KCNAB1, RPF1, DRC11, KLHDC9, SOWAHC, TMEM17, DDIT4, HHATL, CACNA1B, ALDH2, LDB3, SEMA6D, IKZF2, TOGARAM2, VWA5A, DMD, MAN2B2, CAMSAP3, ZSWIM5, GDPD2, GSDMD, PEX19, EPDR1, DDRGK1, EPN2, SHC2, RASAL1, PSTK, MCRIP1, LIMA1, PHAF1, MACROH2A2, ACTR6, NPAS3, RALGAPA2, SPRY2, REV3L, DOCK5, OSER1, CSNK1G2, NAT14, GABARAPL1, BEX5, RGS17, NOG, B4GALT1, ZNF33B, BCL6, TMEM14C, MIMS2, ZNF300, PDLIM5, SEPHS1, PDE3B, BCL11B, GDF11, PKN1, GKAP1, EMC10, C1D, EFR3A, CASTOR1, PLCG1, SH3BGRL2, SYT3, PTPN18, CA10, XPR1, PREX1, SH3GL1, NWD2, GAL3ST3, ZNF362, ANOS1, LIMS1, PPARD, ADAMTS9, MN1, GSG1L, AMD1, IARS2, SLC6A7, FAAP20, GRIN3A, PPP2R3C, HYCC1, LPIN1, MYOM2, PDGFRA, ATP6V1E1, DOK4, SKAP2, TKFC, NPAS1, KIF26B, PCBP3, ARHGAP15, COL9A1, SIRPA, TMEM117, NOXA1, AFF2, ZNF714, PLPPR2, P2RY11, ANO8, PJA2, COBL, GOLGA7B, SOX11, PODXL, ELAPOR1, NLGN3, IKBKG, VASH1, COA5, NELL1, PYCR1, MAP1LC3B, CYSTM1, ZDHHC9, BABAM1, NAP1L2, SOWAHA, ELL2, SYT6, CCDC146, TBKBP1, ALAD, KCNC1, PDPN, SNU13, CALM2, ULK3, VEZF1, SYNPO2, MTARC1, NEFH, ARHGEF10L, FBXO17, SYTL5, GRB14, SMIM12, RGN, FAAP100, CHMP1B, ADGRG1, APBA1, NCOA6, ERCC3, TENM3, CALML4, SLC8A3, MRC1, NEBL, BHLHE22, MREG, TUBA1C, CSPG5, HBS1L, H2BC5, KNDC1, ZNF385B, PATZ1, PDZD7, SDC4, LMBR1L, BUB3, GRIA4, MXRA7, MGME1, PPHLN1, PGAP2, TAF9B, ARPP19, MTMR12, GTF2IRD1, JAZF1, THRB, TMOD1, SLC16A2, GDA, MAP3K10, TMEM70, ERMN, DCPH1, OSBPL10, PLPP1, WDR83OS, WDR17, STXBP6, MTHFD1, ORAI1, FAM120C, BCAN, ZNF532, LHFPL4, CPNE2, PIK3CB, ANKMY2, FAM168A, MTUS2, KIAA0930, TUG1, CCNO, NAPEPLD, PIP4K2C, S100A1, PPP1R3E, TSPAN11, FAM168B, PKIA, TMEM54, KCNIP3, INPP4B, CSRP2, GFOD1, MRO, DIO2, HAGHL, ENO2, RETREG1, IRF2BP2, NASP, RASGRF2, ABCG2, RNF150, CACNA1H, CFAP276, PABIR2, DAB2, ZNF341, SPRY4, FCHSD2, FKBP5, ANO3, DMRTA2, PDE9A, SOX6, NCOA3, CARTPT, POU3F3, NCKAP5L, SMARCD3, KDM7A, SLC39A14, GSTM4, RCBTB2, CLK3, MRTFB, AGRN, CDC123, CX3CR1, SOX8, RGS16, RNF181, COG8, ABLIM1, SEMA6B, SIAH2, GPR17, RBSN, GNAI2, ZFHX2, TUBGCP4, CCDC6, SMURF1, PELI3, C19orf44, FKBP1B, NKX2-2, LYPD8, DDX21, GRIP1, JAK1, SNED1, TNFRSF19, CPNE5, TEX261, CAMKK2, RABGEF1, CUX1, PMM1, PWWP3B, DUSP8, STUB1, KLHL28, AHCYL2, RADX, ACVR1, NRAS, ENPP5, ARL5B, HNRNPF, DNMT1, ATP1A1, ELOVL2, DLG2, APOLD1, MRPS18C, TMEM268, HAPLN1, IVNS1ABP, KCNG3, CDK6, CCDC14, CBY1, TPPP3, PRSS23, INSIG2, ANGPTL2, ABLIM3, ATG9B, TMCC3, CREBRF, SERPINH1, TRIM25, MSI1, DACH1, MARCKSL1, NID1, COL27A1, FITM2, EPHB3, PTPRG, INPP4A, ZFP37, NTSR2, YWHAH, KLF12, CBX7, TMEM63A, SIPA1L2, LASP1NB, SEMA3E, ATP6V1D, CNOT6L, MALSU1, SEMA4F, PPP1R14B, SCRN1, HDAC11, TAF5L, VIM, CCDC167, HEG1, RPS6KA2, PACSIN1, PPP1R14C, CHCHD7, HERC3, WIF1, RAPGEFL1, THBS3, AFDN, GDAP1L1, UNC5B, TLE2, STAT5B, FGD1, NBPF11, FBXO30, PLA2G5, CDK12, TLCD4, TUSC1, KCNJ9, PSAT1, BMERB1, NRARP, CCDC47, PPARGC1B, CSDC2, NDFIP2, NIPSNAP3B, RTN3, NUDT9, DISC1, AMPD3, GRIN2D, PHF2, KLHDC8A, CFL2, RHBDD3, NNAT, CDON, REPS2, JUP, RIMS3, SMARCC1, NEUROD2, BLMH, RAB3B, TCF20, SLC35F5, POLR1G, APC, THBS4, FAM162A, ROBO1, NFKBIE, KMT5C, AP1S2, GSTO1, TRIOBP, SEMA4A, PTK7, ST3GAL1, SCO1, CACNG4, RRP1B, PCBD1, TSPYL1, TENM4, TENM1, SLC27A5, INSYN1, KALRN, VMA22, ALPL, GNG12, GLRA2, ENO1, ZNF711, GNA13, PFDN1, HPCA, MMP24, TRAF7, KBTBD11, NUDCD1, GCLM, DCX, PDE10A, LRFN4, WNK3, TMEM132A, SDK1, SYT1, LANCL3, NOMO1, CAPS2, PET117, DTNB, NOS1, MBNL2, BCL9, SLC38A10, ARL2, AKAP5, COMMD1, EDN1, TMEM144, ELOVL5, PFKP, SRGAP1, C2orf72, STMN2, SELENON, CUTC, NR4A1, SPX, MVB12A, ASH2L, CNTNAP4, CEP85L, ST6GALNAC5, LRP4, LIX1L, TUBB4A, PRRG1, NUP35, TNNT1, CFLAR, KCND3, MAGEE1, IGFBP3, NIPAL3, ING1, DUSP9, LRATD2, FRA10AC1, UNC93B1, MCF2L, MARVELD1, EPHX4, METRNL, CAMLG, ZDHHC8, EPHA5, TAOK2, MX1, ROBO2, UGP2, SMAP2, EBF4, FGFR1OP2, WNT7B, PIN1, FN3KRP, ACTN1, CBLB, HDAC7, CDH5, FSTL1, SORT1, FAM47E, SPRN, MMAB, SLC35F6, POLR2K, SOX2, LTBP1, TMEM231, DNAJB5, LDLRAD3, SGPP2, ZNF844, GJC1, ANO6, CDC42, FBXO2, SLC7A14, CADM4, CDC42EP1, KLHL18, CAPNS1, TIPE3, CUEDC1, SLCO1C1, TTLL4, DPYSL4, NRXN3, DPY19L1, INHBB, FZD8, PIGH, GFRA1, FGFBP3, ARHGAP42, NPTXR, MRPL22, KSR1, FNBP1L, DSCAM, FIZ1, MAP6D1, PRR14, POLR3B, FN1, MEAF6, DPF1, ARK2C, ACTR10, TMEM229B, FDFT1, CD24, GPR12, SH2D5, ALPK1, CHST7, SLC17A5, PIGP, PEX16, NFIA, BIRC3, NT5DC2, SALL3, APLN, APMAP, IGIP, INO80E, APP, CGRRF1, CASTOR2, DDO, DSEL, H2BC21, RMND1, SOX4, SERINC5, WWC1, SEPHS2, WHRN, TPGS1, GPX4, MIDN, CCNDBP1, CASP3, ZNF536, NAB1, ENGASE, MPST, LMF2, MAP2K1, COL21A1, TSPAN12, CTTNBP2NL, GSN, ZNRF1, TBC1D22B, RNF182, MINK1, BID, PTGFR, TJP2, TSKU, PTPN4, ELAVL3, FBXL3, MYH7, DCC, LLPH, NCKAP5, GLE1, ATRNL1, EEIG1, NKD2, DDIT4L, SPNS1, PLCXD2, SCRIB, FAM110C, KLF4, ATP11B, CPLX1, MXD1, SLC38A2, PIR, GPSM1, ESYT3, PIK3CA, TRIM23, KCNH2, GRB10, FRMD3, FARP1, MRC2, CBLN2, FAM241A, SRGAP2, LYPLA2, RAB37, ARRDC4, SOX18, C1QTNF9B, TCF4, DDX24, AHCYL1, ZFP3, ATL1, CHMP3, ABL1, TPI1, SEMA4G, PITRM1, ARAP1, ZNF286A, TMX4, MFSD6, LRRC61, PTPRZ1, ISCU, ERBB2, KIAA1549L, SERPINI1, NR2F1, TARBP2, OSBPL6, ERBB3, KCNIP4, LAMC1, S100A13, RHOJ, CAMK2N1, OSBPL3, CREB5, TMEM51, C11orf96, CCK, ATP2B4, SLC14A1, MARK4, NECAB3, XKR4, SPRED1, IL27RA, ILDR2, TTPAL, TMEM25, KYAT3, CLIP4, TBC1D4, SNN, ITGB1BP1, PLAAT3, RPRML, CPNE8, OTUB2, CD82, ARMCX2, FBXL19, TGFBR3L, SS18, MAPK8, PDE1C, HNMT, VCAN, NCAN, BRD3, IRAG2, RASGEF1B, IGDCC4, CDK5R2, TFPT, SLC4A1AP, F8, TRIM46, PGM2L1, PITPNC1, BTBD17, SARS1, KCNE5, AK6, SEL1L3, NGEF, PGP, KLHL25, ZNF483, NXPE3, FOXJ1, RAB22A, RELA, IDH3B, NPNT, STRBP, NADK, GRIK3, EIF4EBP1, SLC37A1, AVPI1, STK10, TGFB3, P4HA1, TMEM200A, NREP, LPCAT4, SGPL1, BORCS5, ROCK2, SLC13A5, SPTAN1, ZNF579, CCDC80, MVB12B, WBP11, IFT140, TMT1B, KCNK1, GRAMD4, LRCH1, BRF1, DHX40, ZBTB20, TMEM254, PALLD, IFIT1, SRGAP2C, RPGR, ADRA1B, ACADSB, NFU1, PLPPR1, MBOAT2, RNF152, SH3GL2, ARL6IP4, ZNF25, MAZ, ADCK5, FBXW7, AP1S1, PLPPR3, CLMN, INF2, FNTB, SERINC1, APOE, PADI2, FZD1, PPP1R3G, SPEF1, FOXO6, PABPC1L, NQO2, FAM228B, TANC1, B4GALNT3, SPATA13, CSNK1G3, STAG2, ENOX1, S100A6, FHL1, PTPN3, MTA1, TMEM81, GART, S100B, CDH18, KDM6B, KIF21B, RBBP7, SEC61A1, MYLK3, HMGN1, PREPL, PCSK6, ELAC1, ACVR2A, DBNDD1, ZNF592, ZNF793, ADAM9, ZNF548, PDGFRB, CNDP1, YBX1, CLDND1, TRIB2, IL1RAP, TMEM132E, COBLL1, SCGN, TIMM22, COL5A2, PDIK1L, RAB40B, MICU3, FZD2, WIPF3, PLK3, NECTIN2, SIRT2, CBX4, ANKRD6, NUFIP2, NOVA2, MAP4K4, SEPTIN6, AP3M2, INTS14, PCMT1, BAMBI, SORCS2, BCAS2, NTAQ1, RFXANK, CDC37, EAPP, SLC38A5, UST, GALNT13, CATSPERZ, SOX12, MXD4, FAM193A, TEPSIN, WBP2, GRIA1, DMTN, CCNJL, FBXO21, PTGDS, ATRIP, TMTC2, PTPMT1, NKIRAS1, TUBA8, PALM2AKAP2, ITGA1, RUNX1T1, HSPA12A, MED20, CHD3, NHSL1, ASIC1, ZNF281, HCLS1, OLFM2, RREB1, GRAMD1A, AKT2, F11R, NEURL1B, CA12, CDK14, SLC30A9, FZD7, SLC16A1, ZNF512B, PRR13, STEAP3, METTL16, MAPRE1, LRP8, SMAD9, ZHX3, OPTN, IFI27L2, ITGA9, NHS, SLAIN2, CAMKK1, ME1, ITM2B, CAB39L, LCORL, NANOS1, MGST2, ZIC2, RHBDD2, NMT1, OLIG2, PNPLA7, AK5, BRCC3, METTL15, PTMS, SNAP25, KLF2, CIT, EEF2K, GRK4, GNB4, C1orf115, SPATA2L, ATPAF2, ANXA7, VAMP1, SLC25A53, CCNB1IP1, EFHC1, MYBBP1A, PKIG, FLVCR1, BRINP3, SVIP, LYST, SPIN4, SLC35D1, ERCC6, ZHX2, STK17A, PCDH7, ZNF467, HIP1, AKAIN1, HABP4, SLC25A26, HDIP1, GFAP, CD151, PYGO1, BLVRA, CAPN15, PFKFB3, QDPR, SLC44A5, ANXA5, TMEM201, ZNF652, MAFG, TPRG1L, KCTD9, SLC50A1, SLC25A39, HSPB8, PTDSS2, MLLT1, PCSK2, COL26A1, WNT5A, PCP4, ZNF133, GAREM1, ZNF641, RUVBL1, BCL7B, AHI1, CCDC57, NECAB1, FASTKD4, RPS6KL1, TASP1, RPA3, CPD, PPFIA3, TRAF4, PLEKHA1, LPCAT1, MARCHF4, ZNF846, TTC5, CHRNA4, LANCL1, BTBD2, MTCL2, GABARAPL2, BOP1, CTNNAL1, ATXN7L2, MGAT4C, IDNK, MMP15, TF, DPYSL3, MLLT3, IL17RD, ZBTB8A, SF3A2, SQSTM1, KCNC2, EPB41L3, RGS8, SH3BP2, NUDT10, NEUROG2, MGST1, INTS15, CIRBP, RBM38, NKIRAS2, GCNT2, ZBTB43, ZNF780B, PEG3, PPM1J, ZNF540, ATP11C, EPHB6, APBA3, ARL3, SNCAIP, PPP1R14A, FOXG1, KIDINS220, CXADR, ZNF703, FAM50B, SIRT6, TUBB3, OSBPL5, AACS, CNIH2, TTC28, WDR6, ZBTB48, ATP6V1F, LRRC3B, PEA15, RGL2, CDC42SE1, YBX3, VXN, UBE2L6, OXNAD1, NKAIN4, ZNF804A, COX11, LAMP5, ELP4, CKB, POSTN, GPR137C, PDZD2, CCDC85C, OLIG1, ZNF205, SCART1, ARL1, PLEKHA6, ZCCHC14, APLP2, POP7, CDH4, PFKFB4, CAMK2B, KITLG, NAPB, JADE3, GHITM, TSR2, CYB561D1, GOLGA6L9, CARHSP1, CD83, SOX21, TBC1D26, DHRS13, DYNLT1, LHX2, ETNPPL, EMID1, MAPK7, TYRO3, WDR18, HPRT1, CLDN5, CDH22, SLC24A2, SLC29A1, PPL, PLP1, SLC6A11, DUSP19, SHF, ITGA4, MAVS, USP6NL, PRR7, MIA3, CD47, PTPRM, ACVR1C, PLEKHB1, LY96, SCN1B, FAM43A, PIGZ, MSI2, HES6, GRIK5, PPP6C, CREG2, FGFR1, KLF7, CNKSR2, TMEM63B, MAN1A1, IDH1, RBM3, H2AC6, PPP1R9B, HEXB, ZNF678, MPP1, CDK8, TBCCD1, C6orf120, REC8, ERC1, TNFSF12, EOLA2, SH3RF3, OLFM3, FAM43B, DYNLT3, HEBP2, SNCG, MAP2K3, DSCAML1, DKK3, SUSD5, MIPEP, COPS4, SESN1, ST6GAL2, ZNF677, SLC15A2, ARSB, LGI3, MGAT5, VPS37B, SH3D19, NCEH1, NFS1, AUH, NR4A2, UROD, EMC2, PDZRN3, MAPK3, ANP32E, DUSP4, ARNT2, HBEGF, HS3ST4, NELFA, STEAP2, ATF7IP, ASIC2, TNRC18, TUBB2B, ZNF346, DDX54, TRO, DCAF7, IL33, ATP2B3, CSK, CYFIP2, CAPN3, ADAMTS10, ZCCHC18, PARM1, PSAP, SLFN11, SBK1, MAP3K20, FGFR2, CAMK1D, CACFD1, COL6A1, CECR2, RP2, TSPAN18, TSPYL2, PTH2R

Column: NIHMS2060939-supplement-5.xlsx-S5c_Adult_vs_Non-Adult-BayesSpace_cluster_7_Granular_Cell_Layer; NIHMS2060939-supplement-5.xlsx-S5c_Adult_vs_Non-Adult-Unnamed_33
Genes (16): ZNF749, TMEM44, SIPA1L2, CTU1, FCRLB, MCOLN3, RHBDL3, GRID1, THNSL2, RASSF8, DHRS4L2, RESP18, COL11A1, DMKN, ANAPC2, SFRP2

Column: NIHMS2060939-supplement-5.xlsx-S5d_Elderly_vs_Non-Elderly-BayesSpace_cluster_1_Stratum_Lacunosum-Moleculare; NIHMS2060939-supplement-5.xlsx-S5d_Elderly_vs_Non-Elderly-Unnamed_1
Genes (52): HLA-DMB, FCGR2A, CWC25, CORO6, HLA-DMA, C1QB, TAL1, PSMB9, HLA-DPB1, CHI3L1, FCER1G, CTSS, IL13RA1, STEAP3, S100A11, HLA-DQA1, SYT12, PTPRC, LIMK2, SMARCC1, CEBPA, CHI3L2, S100A9, FSTL3, CD68, HCLS1, HCST, PI16, TBXAS1, RAB32, TNFRSF1B, PLAAT4, HAVCR2, CFAP210, FGL2, CITED4, C3AR1, ITGB4, CCL2, LGALS9, HAMP, HCK, C1QA, FCGR3A, ALOX5AP, CD14, ICAM1, APLN, TYROBP, ARHGAP5, PYCARD, C1QC

Column: NIHMS2060939-supplement-5.xlsx-S5d_Elderly_vs_Non-Elderly-BayesSpace_cluster_2_Molecular_Layer
Genes (22): S100A10, RAD52, FCGR3A, HLA-DQA1, HLA-DRB5, CRYBB2, CD14, HLA-DPB1, PLAAT4, C1QB, TJAP1, HLA-DQB1, CTSS, RHBDF2, HLA-DRB1, LOC102724023, HLA-DMB, CD37, FCGR2A, ITGB4, CD68, FCGR1A

Column: NIHMS2060939-supplement-5.xlsx-S5d_Elderly_vs_Non-Elderly-Unnamed_9
Genes (21): FCGR2A, TJAP1, HLA-DRB5, HLA-DRB1, CTSS, PLAAT4, HLA-DMB, C1QB, CD37, HLA-DQB1, FCGR3A, CD68, RAD52, FCGR1A, HLA-DQA1, S100A10, HLA-DPB1, CRYBB2, CD14, RHBDF2, ITGB4

Column: NIHMS2060939-supplement-5.xlsx-S5d_Elderly_vs_Non-Elderly-BayesSpace_cluster_4_CA3_4; NIHMS2060939-supplement-5.xlsx-S5d_Elderly_vs_Non-Elderly-Unnamed_17
Genes (14): PFKFB2, FCER1G, CD14, GREM1, IL4R, FCGR2A, LSS, FXYD5, TNFRSF25, CCDC9B, HLA-DQA1, TGM2, CERCAM, TBXAS1

Column: NIHMS2060939-supplement-5.xlsx-S5d_Elderly_vs_Non-Elderly-BayesSpace_cluster_6_Subgranular_Zone; NIHMS2060939-supplement-5.xlsx-S5d_Elderly_vs_Non-Elderly-Unnamed_25
Genes (15): GMPR, KIAA1755, C10orf105, FCGR3A, SYNM, TPP1, VAMP3, RHBDF2, CD14, CTSS, PI16, FCGR2A, FXYD5, RRAS, CYB5R2

Column: NIHMS2060939-supplement-5.xlsx-S5d_Elderly_vs_Non-Elderly-BayesSpace_cluster_7_Granular_Cell_Layer
Genes (10): LOC102724023, DIRAS3, CHI3L2, SH3BP1, STRC, AR, INSM1, FCGR2A, HAUS7, S100A10

Column: NIHMS2060939-supplement-5.xlsx-S5d_Elderly_vs_Non-Elderly-Unnamed_33
Genes (10): FCGR2A, AR, CHI3L2, STRC, NKAIN3, S100A10, DIRAS3, INSM1, SH3BP1, HAUS7
